Paper: PMC11446074
Source: Rummagene, which extracts columns of genes from supplementary tables. Genes are given as human symbols even where the study used another organism, and not in the table's order.

Column: 12931_2024_2986_MOESM1_ESM.docx-0-Target_antigen
Genes (8): ERN1, SSR1, YTHDF1, G3BP1, HSPA5, GSDMD, ATF6, NLRP3
